Paper: PMC4908130
Source: Rummagene, which extracts columns of genes from supplementary tables. Genes are given as human symbols even where the study used another organism, and not in the table's order.

Column: fonc-06-00135.nxml--Gene_Symbol
Caption: in expression of metabolic genes in DLCL2 and Ramos cells induced by rapamycin. Table **4**  Changes in gene expression following treatment of DLCL2 cells with rapamycin.aPCK2HK2PDP2IDH3APPATACACAACSL1GPD1LRPIADHCR7MSMO1DHODHPFAS
Genes (13): DHCR7, ACSL1, RPIA, PDP2, PPAT, ACACA, PFAS, PCK2, DHODH, HK2, MSMO1, GPD1L, IDH3A
